Paper: PMC10710265 (part 1 of 4)
Gene lists read by software from the paper's tables and supplementary files (Rummagene). Names were converted to human gene symbols, whatever the organism studied; row order is not kept.

Column: NIHMS1941929-supplement-5.xlsx-GO_NOLS_dependent_genes-Unnamed_2
Caption: of ZNF692 interactors are ribosomal proteins and rRNA processing factors (Figures 4G and S4E–S4H; **Table S3**)
Genes (273): AGPAT5, ALYREF, APOBEC3G, ARL6IP4, ASF1A, ATP5F1C, AURKB, BCAS2, BUD23, C1orf35, C8orf33, CCDC137, CDC42, CFAP20, CHLSN, CHTOP, CIRBP, CNBP, COPA, COPE, CSNK1A1, CSNK2A1, CSNK2A2, CSNK2B, CSTA, CTU1, DAP3, DDX47, DDX5, DHRS7B, DIMT1, DNAH17, DNAJC9, DNTTIP1, DPM1, EBNA1BP2, EIF2S1, EIF3B, EIF3I, EIF3K, EIF4A3, EIF6, ELAVL1, EMG1, ERI3, EXOSC4, EXOSC6, EXOSC7, EXOSC8, EZR, FAU, FBL, FEN1, FRG1, GDF15, GNL3, GTF2B, GTF2F1, GTF2F2, H1-0, H1-10, H2AC20, H2AZ2, H2BC18, H2BC21, H4C1, HACD3, HIBADH, HNRNPA0, HNRNPA1, HNRNPA2B1, HNRNPA3, HNRNPAB, HNRNPC, HNRNPD, HNRNPDL, HNRNPH3, HNRNPL, IMP3, KPNA2, KRR1, LLPH, LRAT, LUC7L, LUC7L2, MACROH2A1, MACROH2A2, MAGEB2, MAGT1, MAP4, MBD3, MRM1, MRPL1, MRPL10, MRPL11, MRPL13, MRPL15, MRPL16, MRPL19, MRPL2, MRPL21, MRPL22, MRPL23, MRPL24, MRPL44, MRPL47, MRPL48, MRPL49, MRPL50, MRPS11, MRPS14, MRPS15, MRPS18B, MRPS22, MRPS23, MRPS24, MRPS28, MRPS31, MRPS34, MRPS35, MRPS7, MRPS9, MRTO4, MTDH, MYO1C, NGDN, NHP2, NIFK, NOP2, NPM1, NSA2, NSUN4, NUCLEOLIN, NUDT21, NUFIP2, NUMA1, NUP107, PABPC1, PABPN1, PHB2, POLR1C, POLR2C, POLR2E, PPIH, PPP1CA, PPP1CB, PPP1CC, PRKRA, PRR11, PSMD4, PTRH2, PUSL1, RAD18, RAE1, RALY, RBM4, RBM8A, RBMX, RCL1, RPL10, RPL10A, RPL11, RPL12, RPL13, RPL13A, RPL14, RPL15, RPL17, RPL18, RPL18A, RPL19, RPL21, RPL22, RPL22L1, RPL23, RPL23A, RPL24, RPL27, RPL27A, RPL28, RPL29, RPL3, RPL30, RPL31, RPL32, RPL34, RPL35, RPL35A, RPL36, RPL36A, RPL37A, RPL38, RPL4, RPL5, RPL6, RPL7, RPL7A, RPL7L1, RPL8, RPL9, RPLP0, RPLP1, RPLP2, RPP38, RPS10, RPS11, RPS12, RPS13, RPS14, RPS15, RPS15A, RPS16, RPS18, RPS19, RPS19BP1, RPS2, RPS20, RPS21, RPS23, RPS24, RPS25, RPS26, RPS28, RPS3, RPS3A, RPS4X, RPS5, RPS6, RPS8, RPS9, RRP15, RSL1D1, RSL24D1, SEC61B, SFXN3, SLC25A1, SLC25A5, SLX9, SMNDC1, SNRNP40, SNRNP70, SNRPA, SNRPA1, SNRPB, SNRPD1, SNRPD2, SNRPD3, SRP14, SRP9, SRSF1, SRSF10, SRSF2, SRSF3, SRSF5, SRSF6, SRSF7, SRSF9, SSR1, STAU1, SYNCRIP, TBL2, TFB1M, TOMM20, TPD52L2, TRA2A, TRA2B, TRMT10C, U2AF1, U2AF2, WDR5, YBX1, YBX3, ZC3HAV1

Column: NIHMS1941929-supplement-5.xlsx-GO_NOLS_dependent_genes-Unnamed_3
Caption: of ZNF692 interactors are ribosomal proteins and rRNA processing factors (Figures 4G and S4E–S4H; **Table S3**)
Genes (163): ALYREF, APOBEC3G, BCAS2, CIRBP, DAP3, DDX5, EBNA1BP2, EIF2S1, EIF3B, EIF3I, EIF3K, EIF4A3, EIF6, ELAVL1, EMG1, FBL, FRG1, HNRNPA1, HNRNPA2B1, HNRNPA3, HNRNPAB, HNRNPC, HNRNPD, HNRNPH3, HNRNPL, IMP3, KRR1, LUC7L, LUC7L2, MRPL1, MRPL10, MRPL11, MRPL13, MRPL15, MRPL16, MRPL19, MRPL2, MRPL21, MRPL22, MRPL23, MRPL24, MRPL44, MRPL47, MRPL48, MRPL49, MRPL50, MRPS11, MRPS14, MRPS15, MRPS18B, MRPS22, MRPS24, MRPS28, MRPS34, MRPS35, MRPS7, MRPS9, MRTO4, NGDN, NHP2, NPM1, NSA2, NSUN4, NUCLEOLIN, NUFIP2, PABPC1, PABPN1, PPIH, RALY, RBM8A, RBMX, RPL10, RPL10A, RPL11, RPL12, RPL13, RPL13A, RPL14, RPL15, RPL17, RPL18, RPL18A, RPL19, RPL21, RPL22, RPL23, RPL23A, RPL24, RPL27, RPL27A, RPL28, RPL29, RPL3, RPL30, RPL31, RPL32, RPL34, RPL35, RPL35A, RPL36, RPL36A, RPL37A, RPL38, RPL4, RPL5, RPL6, RPL7, RPL7A, RPL7L1, RPL8, RPL9, RPLP0, RPLP1, RPLP2, RPP38, RPS10, RPS11, RPS12, RPS13, RPS14, RPS15, RPS15A, RPS16, RPS18, RPS19, RPS2, RPS20, RPS21, RPS23, RPS24, RPS25, RPS26, RPS28, RPS3, RPS3A, RPS4X, RPS5, RPS6, RPS8, RPS9, RRP15, RSL1D1, SLX9, SMNDC1, SNRNP40, SNRNP70, SNRPA, SNRPA1, SNRPB, SNRPD1, SNRPD2, SNRPD3, SRP14, SRP9, SRSF1, SRSF2, SYNCRIP, TRA2A, TRA2B, TRMT10C, U2AF1, U2AF2, YBX1

Column: NIHMS1941929-supplement-5.xlsx-GO_NOLS_dependent_genes-Unnamed_4
Caption: of ZNF692 interactors are ribosomal proteins and rRNA processing factors (Figures 4G and S4E–S4H; **Table S3**)
Genes (98): DAP3, MRPL1, MRPL10, MRPL11, MRPL13, MRPL15, MRPL16, MRPL19, MRPL2, MRPL21, MRPL22, MRPL23, MRPL24, MRPL44, MRPL47, MRPL48, MRPL49, MRPL50, MRPS11, MRPS14, MRPS15, MRPS18B, MRPS22, MRPS24, MRPS28, MRPS34, MRPS35, MRPS7, MRPS9, NSUN4, RPL10, RPL10A, RPL11, RPL12, RPL13, RPL13A, RPL14, RPL15, RPL17, RPL18, RPL18A, RPL19, RPL21, RPL22, RPL23, RPL23A, RPL24, RPL27, RPL27A, RPL28, RPL29, RPL3, RPL30, RPL31, RPL32, RPL34, RPL35, RPL35A, RPL36, RPL36A, RPL37A, RPL38, RPL4, RPL5, RPL6, RPL7, RPL7A, RPL7L1, RPL8, RPL9, RPLP0, RPLP1, RPLP2, RPS10, RPS11, RPS12, RPS13, RPS14, RPS15, RPS15A, RPS16, RPS18, RPS19, RPS2, RPS20, RPS21, RPS23, RPS24, RPS25, RPS26, RPS28, RPS3, RPS3A, RPS4X, RPS5, RPS6, RPS8, RPS9

Column: NIHMS1941929-supplement-5.xlsx-GO_NOLS_dependent_genes-Unnamed_5
Caption: of ZNF692 interactors are ribosomal proteins and rRNA processing factors (Figures 4G and S4E–S4H; **Table S3**)
Genes (101): DAP3, MRPL1, MRPL10, MRPL11, MRPL13, MRPL15, MRPL16, MRPL19, MRPL2, MRPL21, MRPL22, MRPL23, MRPL24, MRPL44, MRPL47, MRPL48, MRPL49, MRPL50, MRPS11, MRPS14, MRPS15, MRPS18B, MRPS22, MRPS24, MRPS28, MRPS34, MRPS35, MRPS7, MRPS9, NSUN4, NUFIP2, RPL10, RPL10A, RPL11, RPL12, RPL13, RPL13A, RPL14, RPL15, RPL17, RPL18, RPL18A, RPL19, RPL21, RPL22, RPL22L1, RPL23, RPL23A, RPL24, RPL27, RPL27A, RPL28, RPL29, RPL3, RPL30, RPL31, RPL32, RPL34, RPL35, RPL35A, RPL36, RPL36A, RPL37A, RPL38, RPL4, RPL5, RPL6, RPL7, RPL7A, RPL7L1, RPL8, RPL9, RPLP0, RPLP1, RPLP2, RPS10, RPS11, RPS12, RPS13, RPS14, RPS15, RPS15A, RPS16, RPS18, RPS19, RPS2, RPS20, RPS21, RPS23, RPS24, RPS25, RPS26, RPS28, RPS3, RPS3A, RPS4X, RPS5, RPS6, RPS8, RPS9, RSL24D1

Column: NIHMS1941929-supplement-5.xlsx-GO_NOLS_dependent_genes-Unnamed_6
Caption: of ZNF692 interactors are ribosomal proteins and rRNA processing factors (Figures 4G and S4E–S4H; **Table S3**)
Genes (70): MRPL1, MRPS11, RPL10, RPL10A, RPL11, RPL12, RPL13, RPL13A, RPL14, RPL15, RPL17, RPL18, RPL18A, RPL19, RPL21, RPL22, RPL23, RPL23A, RPL24, RPL27, RPL27A, RPL28, RPL29, RPL3, RPL30, RPL31, RPL32, RPL34, RPL35, RPL35A, RPL36, RPL36A, RPL37A, RPL38, RPL4, RPL5, RPL6, RPL7, RPL7A, RPL7L1, RPL8, RPL9, RPLP0, RPLP1, RPLP2, RPS10, RPS11, RPS12, RPS13, RPS14, RPS15, RPS15A, RPS16, RPS18, RPS19, RPS2, RPS20, RPS21, RPS23, RPS24, RPS25, RPS26, RPS28, RPS3, RPS3A, RPS4X, RPS5, RPS6, RPS8, RPS9

Column: NIHMS1941929-supplement-5.xlsx-GO_NOLS_dependent_genes-Unnamed_7
Caption: of ZNF692 interactors are ribosomal proteins and rRNA processing factors (Figures 4G and S4E–S4H; **Table S3**)
Genes (61): MRPL1, MRPL10, MRPL11, MRPL13, MRPL15, MRPL16, MRPL19, MRPL2, MRPL21, MRPL22, MRPL23, MRPL24, MRPL44, MRPL47, MRPL48, MRPL49, MRPL50, NSUN4, RPL10, RPL10A, RPL11, RPL12, RPL13, RPL13A, RPL14, RPL15, RPL17, RPL18, RPL18A, RPL19, RPL21, RPL22, RPL23, RPL23A, RPL24, RPL27, RPL27A, RPL28, RPL29, RPL3, RPL30, RPL31, RPL32, RPL34, RPL35, RPL35A, RPL36, RPL36A, RPL37A, RPL38, RPL4, RPL5, RPL6, RPL7, RPL7A, RPL7L1, RPL8, RPL9, RPLP0, RPLP1, RPLP2

Column: NIHMS1941929-supplement-5.xlsx-GO_NOLS_dependent_genes-Unnamed_8
Caption: of ZNF692 interactors are ribosomal proteins and rRNA processing factors (Figures 4G and S4E–S4H; **Table S3**)
Genes (44): MRPL1, RPL10, RPL10A, RPL11, RPL12, RPL13, RPL13A, RPL14, RPL15, RPL17, RPL18, RPL18A, RPL19, RPL21, RPL22, RPL23, RPL23A, RPL24, RPL27, RPL27A, RPL28, RPL29, RPL3, RPL30, RPL31, RPL32, RPL34, RPL35, RPL35A, RPL36, RPL36A, RPL37A, RPL38, RPL4, RPL5, RPL6, RPL7, RPL7A, RPL7L1, RPL8, RPL9, RPLP0, RPLP1, RPLP2

Column: NIHMS1941929-supplement-5.xlsx-GO_NOLS_dependent_genes-Unnamed_9
Caption: of ZNF692 interactors are ribosomal proteins and rRNA processing factors (Figures 4G and S4E–S4H; **Table S3**)
Genes (37): DAP3, MRPS11, MRPS14, MRPS15, MRPS18B, MRPS22, MRPS24, MRPS28, MRPS34, MRPS35, MRPS7, MRPS9, RPS10, RPS11, RPS12, RPS13, RPS14, RPS15, RPS15A, RPS16, RPS18, RPS19, RPS2, RPS20, RPS21, RPS23, RPS24, RPS25, RPS26, RPS28, RPS3, RPS3A, RPS4X, RPS5, RPS6, RPS8, RPS9

Column: NIHMS1941929-supplement-5.xlsx-GO_NOLS_dependent_genes-Unnamed_10
Caption: of ZNF692 interactors are ribosomal proteins and rRNA processing factors (Figures 4G and S4E–S4H; **Table S3**)
Genes (85): ARL6IP4, BCAS2, BUD23, CCDC137, CHTOP, DDX47, DDX5, DIMT1, DNTTIP1, EBNA1BP2, EIF4A3, EIF6, EMG1, EXOSC4, EXOSC6, EXOSC7, EXOSC8, EZR, FBL, FEN1, FRG1, GNL3, H1-10, IMP3, KRR1, LLPH, MACROH2A1, MRPL23, MRPS15, MRPS31, MRPS9, MRTO4, MTDH, MYO1C, NGDN, NHP2, NIFK, NOP2, NPM1, NSA2, NUCLEOLIN, POLR1C, POLR2E, PPP1CA, PPP1CB, PPP1CC, RAE1, RBM4, RCL1, RPL11, RPL12, RPL13, RPL13A, RPL18, RPL19, RPL23, RPL23A, RPL27, RPL3, RPL35, RPL36, RPL4, RPL5, RPL7, RPL7A, RPL7L1, RPP38, RPS10, RPS11, RPS13, RPS14, RPS19, RPS19BP1, RPS2, RPS25, RPS3, RPS3A, RPS6, RPS9, RSL1D1, RSL24D1, SLX9, SRSF5, SRSF9, TRA2A

Column: NIHMS1941929-supplement-5.xlsx-GO_NOLS_dependent_genes-Unnamed_11
Caption: of ZNF692 interactors are ribosomal proteins and rRNA processing factors (Figures 4G and S4E–S4H; **Table S3**)
Genes (26): MRPS11, RPS10, RPS11, RPS12, RPS13, RPS14, RPS15, RPS15A, RPS16, RPS18, RPS19, RPS2, RPS20, RPS21, RPS23, RPS24, RPS25, RPS26, RPS28, RPS3, RPS3A, RPS4X, RPS5, RPS6, RPS8, RPS9

Column: NIHMS1941929-supplement-5.xlsx-GO_NOLS_dependent_genes-Unnamed_12
Caption: of ZNF692 interactors are ribosomal proteins and rRNA processing factors (Figures 4G and S4E–S4H; **Table S3**)
Genes (29): DAP3, MRPL10, MRPL11, MRPL13, MRPL15, MRPL16, MRPL19, MRPL2, MRPL21, MRPL22, MRPL23, MRPL24, MRPL44, MRPL47, MRPL48, MRPL49, MRPL50, MRPS11, MRPS14, MRPS15, MRPS18B, MRPS22, MRPS24, MRPS28, MRPS34, MRPS35, MRPS7, MRPS9, NSUN4

Column: NIHMS1941929-supplement-5.xlsx-GO_NOLS_dependent_genes-Unnamed_13
Caption: of ZNF692 interactors are ribosomal proteins and rRNA processing factors (Figures 4G and S4E–S4H; **Table S3**)
Genes (36): ALYREF, BCAS2, CIRBP, DDX5, EIF4A3, FRG1, HNRNPA1, HNRNPA2B1, HNRNPA3, HNRNPC, HNRNPH3, LUC7L, LUC7L2, NUCLEOLIN, PABPC1, PPIH, RALY, RBM8A, RBMX, SMNDC1, SNRNP40, SNRNP70, SNRPA, SNRPA1, SNRPB, SNRPD1, SNRPD2, SNRPD3, SRSF1, SRSF2, SYNCRIP, TRA2A, TRA2B, U2AF1, U2AF2, YBX1

Column: NIHMS1941929-supplement-5.xlsx-GO_NOLS_dependent_genes-Unnamed_14
Caption: of ZNF692 interactors are ribosomal proteins and rRNA processing factors (Figures 4G and S4E–S4H; **Table S3**)
Genes (45): CDC42, EZR, HACD3, NPM1, PABPC1, PPP1CB, PPP1CC, RPL10A, RPL12, RPL13A, RPL18, RPL19, RPL22, RPL23, RPL27, RPL3, RPL30, RPL31, RPL37A, RPL38, RPL4, RPL5, RPL6, RPL7, RPL7A, RPL8, RPL9, RPLP0, RPLP1, RPLP2, RPS10, RPS11, RPS13, RPS14, RPS15, RPS16, RPS18, RPS19, RPS2, RPS3, RPS3A, RPS4X, RPS5, RPS8, RPS9

Column: NIHMS1941929-supplement-5.xlsx-GO_NOLS_dependent_genes-Unnamed_15
Caption: of ZNF692 interactors are ribosomal proteins and rRNA processing factors (Figures 4G and S4E–S4H; **Table S3**)
Genes (20): NUFIP2, RPL10A, RPL11, RPL18, RPL18A, RPL19, RPL24, RPL30, RPL31, RPL32, RPL36, RPL36A, RPL38, RPL6, RPL7A, RPL8, RPS21, RPS23, RPS26, RPS28

Column: NIHMS1941929-supplement-5.xlsx-GO_NOLS_dependent_genes-Unnamed_16
Caption: of ZNF692 interactors are ribosomal proteins and rRNA processing factors (Figures 4G and S4E–S4H; **Table S3**)
Genes (24): EIF2S1, NUFIP2, RPL10A, RPL11, RPL18, RPL18A, RPL19, RPL24, RPL30, RPL31, RPL32, RPL36, RPL36A, RPL38, RPL6, RPL7A, RPL8, RPS21, RPS23, RPS26, RPS28, RPS3, RPS4X, RPS6

Column: NIHMS1941929-supplement-5.xlsx-GO_NOLS_dependent_genes-Unnamed_17
Caption: of ZNF692 interactors are ribosomal proteins and rRNA processing factors (Figures 4G and S4E–S4H; **Table S3**)
Genes (61): ALYREF, APOBEC3G, BCAS2, CHTOP, CIRBP, CSNK2A1, DDX5, DNTTIP1, EIF4A3, EXOSC4, EXOSC6, EXOSC7, EXOSC8, FRG1, GTF2B, GTF2F1, GTF2F2, HNRNPA1, HNRNPA2B1, HNRNPA3, HNRNPAB, HNRNPC, HNRNPH3, IMP3, LUC7L, LUC7L2, MBD3, MYO1C, NHP2, NUCLEOLIN, NUDT21, NUP107, PABPC1, POLR1C, POLR2C, POLR2E, PPIH, RAE1, RALY, RBM8A, RBMX, RPP38, RPS3, SMNDC1, SNRNP40, SNRNP70, SNRPA, SNRPA1, SNRPB, SNRPD1, SNRPD2, SNRPD3, SRSF1, SRSF2, SYNCRIP, TRA2A, TRA2B, U2AF1, U2AF2, WDR5, YBX1

Column: NIHMS1941929-supplement-5.xlsx-GO_NOLS_dependent_genes-Unnamed_18
Caption: of ZNF692 interactors are ribosomal proteins and rRNA processing factors (Figures 4G and S4E–S4H; **Table S3**)
Genes (34): ATP5F1C, DAP3, MRPL10, MRPL11, MRPL13, MRPL15, MRPL16, MRPL19, MRPL2, MRPL21, MRPL22, MRPL23, MRPL24, MRPL44, MRPL47, MRPL48, MRPL49, MRPL50, MRPS11, MRPS14, MRPS15, MRPS18B, MRPS22, MRPS24, MRPS28, MRPS34, MRPS35, MRPS7, MRPS9, NSUN4, PHB2, SLC25A5, TOMM20, TRMT10C

Column: NIHMS1941929-supplement-5.xlsx-GO_NOLS_dependent_genes-Unnamed_19
Caption: of ZNF692 interactors are ribosomal proteins and rRNA processing factors (Figures 4G and S4E–S4H; **Table S3**)
Genes (48): CDC42, EZR, HACD3, MTDH, NPM1, PABPC1, PPP1CA, PPP1CB, PPP1CC, RPL10A, RPL12, RPL13A, RPL18, RPL19, RPL22, RPL23, RPL27, RPL3, RPL30, RPL31, RPL37A, RPL38, RPL4, RPL5, RPL6, RPL7, RPL7A, RPL8, RPL9, RPLP0, RPLP1, RPLP2, RPS10, RPS11, RPS13, RPS14, RPS15, RPS16, RPS18, RPS19, RPS2, RPS3, RPS3A, RPS4X, RPS5, RPS8, RPS9, YBX3

Column: NIHMS1941929-supplement-5.xlsx-GO_NOLS_dependent_genes-Unnamed_20
Caption: of ZNF692 interactors are ribosomal proteins and rRNA processing factors (Figures 4G and S4E–S4H; **Table S3**)
Genes (22): ALYREF, BCAS2, DDX5, EIF4A3, FRG1, HNRNPA1, HNRNPA2B1, HNRNPA3, HNRNPC, PABPC1, RALY, RBM8A, RBMX, SNRNP40, SNRPA1, SNRPB, SNRPD1, SNRPD2, SNRPD3, SRSF1, SYNCRIP, U2AF1

Column: NIHMS1941929-supplement-5.xlsx-GO_NOLS_dependent_genes-Unnamed_21
Caption: of ZNF692 interactors are ribosomal proteins and rRNA processing factors (Figures 4G and S4E–S4H; **Table S3**)
Genes (37): ATP5F1C, DAP3, DIMT1, HIBADH, MRM1, MRPL10, MRPL11, MRPL13, MRPL15, MRPL16, MRPL19, MRPL2, MRPL21, MRPL22, MRPL23, MRPL24, MRPL44, MRPL47, MRPL48, MRPL49, MRPL50, MRPS11, MRPS14, MRPS15, MRPS18B, MRPS22, MRPS24, MRPS28, MRPS34, MRPS35, MRPS7, MRPS9, NSUN4, RPS3, SLC25A5, TFB1M, TRMT10C

Column: NIHMS1941929-supplement-5.xlsx-GO_NOLS_dependent_genes-Unnamed_22
Caption: of ZNF692 interactors are ribosomal proteins and rRNA processing factors (Figures 4G and S4E–S4H; **Table S3**)
Genes (38): ATP5F1C, DAP3, MRPL1, MRPL10, MRPL11, MRPL13, MRPL15, MRPL16, MRPL19, MRPL2, MRPL21, MRPL22, MRPL23, MRPL24, MRPL44, MRPL47, MRPL48, MRPL49, MRPL50, MRPS11, MRPS14, MRPS15, MRPS18B, MRPS22, MRPS23, MRPS24, MRPS28, MRPS31, MRPS34, MRPS35, MRPS7, MRPS9, PHB2, RPS3, SFXN3, SLC25A1, SLC25A5, TRA2B

Column: NIHMS1941929-supplement-5.xlsx-GO_NOLS_dependent_genes-Unnamed_23
Caption: of ZNF692 interactors are ribosomal proteins and rRNA processing factors (Figures 4G and S4E–S4H; **Table S3**)
Genes (17): MRPL10, MRPL11, MRPL13, MRPL15, MRPL16, MRPL19, MRPL2, MRPL21, MRPL22, MRPL23, MRPL24, MRPL44, MRPL47, MRPL48, MRPL49, MRPL50, NSUN4

Column: NIHMS1941929-supplement-5.xlsx-GO_NOLS_dependent_genes-Unnamed_24
Caption: of ZNF692 interactors are ribosomal proteins and rRNA processing factors (Figures 4G and S4E–S4H; **Table S3**)
Genes (40): AGPAT5, ATP5F1C, DAP3, MRPL1, MRPL10, MRPL11, MRPL13, MRPL15, MRPL16, MRPL19, MRPL2, MRPL21, MRPL22, MRPL23, MRPL24, MRPL44, MRPL47, MRPL48, MRPL49, MRPL50, MRPS11, MRPS14, MRPS15, MRPS18B, MRPS22, MRPS23, MRPS24, MRPS28, MRPS31, MRPS34, MRPS35, MRPS7, MRPS9, PHB2, PPP1CC, RPS3, SFXN3, SLC25A1, SLC25A5, TOMM20

Column: NIHMS1941929-supplement-5.xlsx-GO_NOLS_dependent_genes-Unnamed_25
Caption: of ZNF692 interactors are ribosomal proteins and rRNA processing factors (Figures 4G and S4E–S4H; **Table S3**)
Genes (40): ALYREF, ARL6IP4, BCAS2, CHTOP, CSNK1A1, EIF4A3, FBL, FRG1, GNL3, GTF2B, H1-0, HNRNPA2B1, LUC7L2, MRPL44, MTDH, MYO1C, NHP2, NUDT21, NUFIP2, PABPN1, PPIH, PPP1CC, RAD18, RBM4, RBM8A, SMNDC1, SNRNP40, SNRNP70, SNRPA1, SNRPD3, SRSF1, SRSF10, SRSF2, SRSF3, SRSF5, SRSF6, SRSF7, SRSF9, U2AF1, U2AF2

Column: NIHMS1941929-supplement-5.xlsx-GO_NOLS_dependent_genes-Unnamed_26
Caption: of ZNF692 interactors are ribosomal proteins and rRNA processing factors (Figures 4G and S4E–S4H; **Table S3**)
Genes (47): AGPAT5, ATP5F1C, DAP3, HACD3, MRPL1, MRPL10, MRPL11, MRPL13, MRPL15, MRPL16, MRPL19, MRPL2, MRPL21, MRPL22, MRPL23, MRPL24, MRPL44, MRPL47, MRPL48, MRPL49, MRPL50, MRPS11, MRPS14, MRPS15, MRPS18B, MRPS22, MRPS23, MRPS24, MRPS28, MRPS31, MRPS34, MRPS35, MRPS7, MRPS9, MTDH, MYO1C, NUP107, PHB2, PPP1CC, RAE1, RPS3, SFXN3, SLC25A1, SLC25A5, TOMM20, TRA2B, YBX1

Column: NIHMS1941929-supplement-5.xlsx-GO_NOLS_dependent_genes-Unnamed_27
Caption: of ZNF692 interactors are ribosomal proteins and rRNA processing factors (Figures 4G and S4E–S4H; **Table S3**)
Genes (48): ALYREF, BCAS2, CSNK2A1, DDX5, DNAH17, DNTTIP1, DPM1, EIF4A3, EXOSC4, EXOSC6, EXOSC7, EXOSC8, FRG1, GTF2B, GTF2F1, GTF2F2, HNRNPA1, HNRNPA2B1, HNRNPA3, HNRNPC, MAGT1, MBD3, NHP2, PABPC1, POLR1C, POLR2C, POLR2E, PPP1CA, PPP1CB, PPP1CC, PRKRA, PSMD4, RAD18, RALY, RBM8A, RBMX, RPP38, SNRNP40, SNRPA1, SNRPB, SNRPD1, SNRPD2, SNRPD3, SRSF1, SYNCRIP, TRMT10C, U2AF1, WDR5

Column: NIHMS1941929-supplement-5.xlsx-GO_NOLS_dependent_genes-Unnamed_28
Caption: of ZNF692 interactors are ribosomal proteins and rRNA processing factors (Figures 4G and S4E–S4H; **Table S3**)
Genes (12): DAP3, MRPS11, MRPS14, MRPS15, MRPS18B, MRPS22, MRPS24, MRPS28, MRPS34, MRPS35, MRPS7, MRPS9

Column: NIHMS1941929-supplement-5.xlsx-GO_NOLS_dependent_genes-Unnamed_29
Caption: of ZNF692 interactors are ribosomal proteins and rRNA processing factors (Figures 4G and S4E–S4H; **Table S3**)
Genes (50): AGPAT5, ATP5F1C, DAP3, DIMT1, FEN1, HIBADH, MRM1, MRPL1, MRPL10, MRPL11, MRPL13, MRPL15, MRPL16, MRPL19, MRPL2, MRPL21, MRPL22, MRPL23, MRPL24, MRPL44, MRPL47, MRPL48, MRPL49, MRPL50, MRPS11, MRPS14, MRPS15, MRPS18B, MRPS22, MRPS23, MRPS24, MRPS28, MRPS31, MRPS34, MRPS35, MRPS7, MRPS9, NGDN, NSUN4, PHB2, PPP1CC, PTRH2, PUSL1, RPS3, SFXN3, SLC25A1, SLC25A5, TFB1M, TOMM20, TRMT10C

Column: NIHMS1941929-supplement-5.xlsx-GO_NOLS_dependent_genes-Unnamed_30
Caption: of ZNF692 interactors are ribosomal proteins and rRNA processing factors (Figures 4G and S4E–S4H; **Table S3**)
Genes (26): ALYREF, ARL6IP4, BCAS2, CHTOP, CSNK1A1, EIF4A3, LUC7L2, PABPN1, PPIH, PPP1CC, RBM4, RBM8A, SMNDC1, SNRNP40, SNRNP70, SNRPA1, SRSF1, SRSF10, SRSF2, SRSF3, SRSF5, SRSF6, SRSF7, SRSF9, U2AF1, U2AF2

Column: NIHMS1941929-supplement-5.xlsx-GO_NOLS_dependent_genes-Unnamed_31
Caption: of ZNF692 interactors are ribosomal proteins and rRNA processing factors (Figures 4G and S4E–S4H; **Table S3**)
Genes (20): APOBEC3G, CDC42, CHTOP, CIRBP, EIF2S1, ELAVL1, HNRNPA3, HNRNPAB, HNRNPL, NUCLEOLIN, NUFIP2, PABPC1, RBM4, RPL28, RPL6, RPLP0, RPS4X, RPS6, STAU1, YBX1

Column: NIHMS1941929-supplement-5.xlsx-GO_NOLS_dependent_genes-Unnamed_32
Caption: of ZNF692 interactors are ribosomal proteins and rRNA processing factors (Figures 4G and S4E–S4H; **Table S3**)
Genes (38): CDC42, EIF2S1, EIF3B, EIF4A3, ELAVL1, HNRNPA3, HNRNPD, KPNA2, PHB2, PPP1CA, PPP1CC, RPL12, RPL14, RPL19, RPL22, RPL24, RPL3, RPL30, RPL38, RPL6, RPL7, RPL8, RPLP0, RPS13, RPS14, RPS15, RPS18, RPS19, RPS20, RPS21, RPS23, RPS25, RPS3, RPS3A, RPS4X, RPS9, SRSF10, STAU1

Column: NIHMS1941929-supplement-5.xlsx-GO_NOLS_dependent_genes-Unnamed_33
Caption: of ZNF692 interactors are ribosomal proteins and rRNA processing factors (Figures 4G and S4E–S4H; **Table S3**)
Genes (13): BCAS2, EIF4A3, LUC7L, LUC7L2, RBM8A, SNRNP40, SNRNP70, SNRPA1, SNRPB, SNRPD1, SNRPD2, SNRPD3, U2AF2

Column: NIHMS1941929-supplement-5.xlsx-GO_NOLS_dependent_genes-Unnamed_34
Caption: of ZNF692 interactors are ribosomal proteins and rRNA processing factors (Figures 4G and S4E–S4H; **Table S3**)
Genes (12): EBNA1BP2, EIF6, EMG1, FBL, IMP3, KRR1, MRTO4, NGDN, NSA2, RRP15, RSL1D1, SLX9

Column: NIHMS1941929-supplement-5.xlsx-GO_NOLS_dependent_genes-Unnamed_35
Caption: of ZNF692 interactors are ribosomal proteins and rRNA processing factors (Figures 4G and S4E–S4H; **Table S3**)
Genes (12): LRAT, RPL18, RPL27, RPL4, RPL6, RPS21, RPS23, RPS26, RPS28, SEC61B, SRP9, STAU1

Column: NIHMS1941929-supplement-5.xlsx-GO_NOLS_dependent_genes-Unnamed_36
Caption: of ZNF692 interactors are ribosomal proteins and rRNA processing factors (Figures 4G and S4E–S4H; **Table S3**)
Genes (42): ALYREF, ASF1A, AURKB, CCDC137, CSNK1A1, CSNK2A1, CSNK2A2, DNTTIP1, EBNA1BP2, EMG1, EXOSC4, EXOSC8, FEN1, GNL3, GTF2B, H1-0, H1-10, H2AC20, H2AZ2, H2BC18, H2BC21, H4C1, HNRNPA2B1, HNRNPC, HNRNPL, KRR1, LLPH, MACROH2A1, MACROH2A2, MBD3, NGDN, NHP2, NIFK, NUCLEOLIN, NUMA1, NUP107, PPP1CA, PPP1CB, PPP1CC, RAD18, RBMX, RSL1D1

Column: NIHMS1941929-supplement-5.xlsx-GO_NOLS_dependent_genes-Unnamed_37; NIHMS1941929-supplement-5.xlsx-GO_NOLS_dependent_genes-Unnamed_41
Caption: of ZNF692 interactors are ribosomal proteins and rRNA processing factors (Figures 4G and S4E–S4H; **Table S3**)
Genes (11): LUC7L, LUC7L2, PPIH, SNRNP40, SNRNP70, SNRPA, SNRPA1, SNRPB, SNRPD1, SNRPD2, SNRPD3

Column: NIHMS1941929-supplement-5.xlsx-GO_NOLS_dependent_genes-Unnamed_38
Caption: of ZNF692 interactors are ribosomal proteins and rRNA processing factors (Figures 4G and S4E–S4H; **Table S3**)
Genes (8): LUC7L, LUC7L2, SNRNP70, SNRPA, SNRPB, SNRPD1, SNRPD2, SNRPD3

Column: NIHMS1941929-supplement-5.xlsx-GO_NOLS_dependent_genes-Unnamed_39
Caption: of ZNF692 interactors are ribosomal proteins and rRNA processing factors (Figures 4G and S4E–S4H; **Table S3**)
Genes (41): AGPAT5, CDC42, CNBP, COPA, COPE, DHRS7B, DPM1, ELAVL1, HACD3, KPNA2, LRAT, MAGT1, MTDH, RPL10, RPL13, RPL18, RPL21, RPL24, RPL27, RPL27A, RPL34, RPL36A, RPL4, RPL5, RPL6, RPLP0, RPS21, RPS23, RPS24, RPS26, RPS28, RPS3, RPS3A, RPS6, RPS8, SEC61B, SRP9, SSR1, STAU1, SYNCRIP, TBL2

Column: NIHMS1941929-supplement-5.xlsx-GO_NOLS_dependent_genes-Unnamed_40
Caption: of ZNF692 interactors are ribosomal proteins and rRNA processing factors (Figures 4G and S4E–S4H; **Table S3**)
Genes (22): CDC42, EIF4A3, ELAVL1, HNRNPA3, KPNA2, PHB2, PPP1CA, PPP1CC, RPL12, RPL14, RPL30, RPL38, RPL6, RPL7, RPL8, RPLP0, RPS13, RPS14, RPS18, RPS19, RPS25, RPS3

Column: NIHMS1941929-supplement-5.xlsx-GO_NOLS_dependent_genes-Unnamed_42
Caption: of ZNF692 interactors are ribosomal proteins and rRNA processing factors (Figures 4G and S4E–S4H; **Table S3**)
Genes (32): APOBEC3G, AURKB, CDC42, CFAP20, CHTOP, CIRBP, CSNK1A1, DNAH17, EIF2S1, EIF6, ELAVL1, EZR, FRG1, HNRNPA3, HNRNPAB, HNRNPL, MAP4, MYO1C, NUCLEOLIN, NUFIP2, NUMA1, NUP107, PABPC1, PPP1CC, RBM4, RPL28, RPL6, RPLP0, RPS4X, RPS6, STAU1, YBX1

Column: NIHMS1941929-supplement-5.xlsx-GO_NOLS_dependent_genes-Unnamed_43
Caption: of ZNF692 interactors are ribosomal proteins and rRNA processing factors (Figures 4G and S4E–S4H; **Table S3**)
Genes (7): BCAS2, SNRNP40, SNRPA1, SNRPB, SNRPD1, SNRPD2, SNRPD3
